Source: Rummagene, which extracts columns of genes from supplementary tables. Genes are given as human symbols even where the study used another organism, and not in the table's order.

Genes (5): ACTA1, ACTB, ADH5, NACA, TPT1
Column: 1477-5956-9-71.nxml--Abb
Caption: HE group. These were identified as eukaryotic translation initiation factor 3 subunit M (EIF3M), **2**  Differentially phosphorylated proteins by LPS and heat inactivation of FCSTCPDACTAADHXNACATCTPACTBICLN

Paper: PMC3280938
